Paper: PMC12603189
Gene lists read by software from the paper's tables and supplementary files (Rummagene). Names were converted to human gene symbols, whatever the organism studied; row order is not kept.

Column: 44321_2025_316_MOESM1_ESM.pdf-3-Synaptic
Genes (15): MAPT NEFL APOE SQSTM1 CALB2 CRH PSEN1 GFAP PTN ACHE S100B NEFH BACE1 SNAP25 SNCA

Column: 44321_2025_316_MOESM1_ESM.pdf-3-Neuroinflammation
Genes (12): GFAP IGF1 PSEN1 TNF IL18 APOE CX3CL1 SNCA CCL2 MAPT CCL3 TREM2

Column: 44321_2025_316_MOESM1_ESM.pdf-3-Cell_death
Genes (14): CCL2 CRH SOD1 NEFL PSEN1 SNCB TREM2 SNCA CCL3 KDR BACE1 PARK7 TNF CX3CL1

Column: 44321_2025_316_MOESM1_ESM.pdf-3-Glia
Genes (9): GFAP MAPT APOE SNCA CX3CL1 TNF TREM2 CCL3 PSEN1
